Paper: PMC9347279 (part 3 of 3)
Source: Rummagene, which extracts columns of genes from supplementary tables. Genes are given as human symbols even where the study used another organism, and not in the table's order.

Column: media-2.xlsx-TableS21-Unnamed_9
Caption: old on average, 58.7% men and 67.8% of African American ancestry (Table 1 and **Table S1A**)
Genes (199): NAP1L1, IL17B, HMGA2, RMI1, NEO1, BRDT, TNFRSF21, MAMDC2, PCNP, CLEC2D, FUT2, ADAMTS15, VARS1, HLA-G, PES1, ISLR2, FGF12, C10orf105, ETNK1, TGFB2, B3GALT1, NOTCH3, KLK4, GCNT1, MRC2, UBE2N, LIFR, FGF20, CADM1, ITIH3, DUSP23, KCTD5, ZPBP, TXNRD1, MMP7, CLEC7A, PRNP, RGS5, MRPL52, CTSG, NEGR1, TIMP2, TGFBR3, MMP17, MATK, PTGFRN, PRKCZ, HTRA1, PLA2G5, NOTCH1, SLC25A18, FATE1, YWHAQ, CYB5D2, NTF4, IGLON5, XXYLT1, TNS2, NUDC, FSTL1, XCL1, IFNA6, PCDHGA10, BCCIP, NMU, B4GALT1, LMNB1, MAPK12, NOP16, GRN, MOG, PPP1R14A, EVPL, GTF2I, SERPINA4, CD4, DUT, LGALS9, BRD1, DNASE1L2, CLEC3B, POLR3F, PRDX4, KIAA0319L, GLIPR1, FGF1, BDP1, LTA, PPA1, KIR3DS1, TRIL, EIF1AY, PLA2G2C, IGDCC3, JAG1, ENG, ARHGDIA, L1CAM, DRAXIN, COL20A1, PALM, PAEP, WFDC3, RFXAP, TGFB1, CSNK1D, SERF1A, DNAJC15, ADAM12, RIPK2, ZNF329, PAK5, RNF8, ERH, ADAMTSL1, ITIH4, PON1, PSMA2, TMEM9, EIF1AX, ITSN1, IGF1R, SORCS3, TERF1, DCN, EMC1, LAMTOR3, DHX58, ABL1, USB1, ANAPC10, RAC3, CCNA1, SCO1, POFUT3, RLN3, NRGN, CD300LB, DNAJC19, PIM1, ADAM10, BMP10, KEL, DHX8, EPS15L1, DEFB118, HSPA8, ANTXR2, UBE2T, PLK1, SERPINI2, UBE2E1, NECTIN1, MRAP, NRIP3, FST, SCAND1, GLRX2, LIF, IL2RB, CHST4, CAPNS1, CARD19, GGPS1, MINAR1, MED1, TMPRSS15, FARS2, KLK9, SULF2, SHH, SPN, SPEF1, SCARB2, GDF3, LSM1, SEPTIN3, FCAR, B4GALNT1, COPS2, NUDCD3, LRRC74A, CDC42BPB, RHOG, AHSG, IGSF9B, SCN2B, VSTM4, INSL6, DNAJC11, ST8SIA6, FAM162B, PTGS2, IL36R, SLITRK5, COA3, KPNA4, SEPTIN10, BAGE3
